Paper: PMC3561398
Source: Rummagene, which extracts columns of genes from supplementary tables. Genes are given as human symbols even where the study used another organism, and not in the table's order.

Column: pone.0053771.s014.xls-S2-A-Unnamed_1
Caption: commonly up- (171 genes) or down- (185 genes) regulated in BMSCs (over two fold; **Table S2**)  Genes differentially expressed in DFs and BMSCs. A) Genes highly expressed in DFs compared with BMSCs. B) Genes highly expressed in BMSCs compared with DFs.(XLS)  Click here for additional data file
Genes (154): ADAM23 AK5 APOD ASF1B BAALC CADPS CAPG CCNE2 CD109 CD55 CENPK CENPU CH25H CLDN11 CLEC2B CLIC2 CNIH3 CNTN3 COLEC12 CPXM2 CSMD2 CTSC CTSK CUBN CYYR1 DAB1 DCHS1 DDIAS DKK2 DNM1 DPP4 DPT DSN1 DTL E2F7 ECM1 EFNA5 EPB41L3 ESCO2 ETV1 F3 FANCD2 FBLN2 FBXO5 FLT1 FMN2 FOXP2 GINS1 GINS2 GLI3 GNG2 GPNMB GPRC5B GREM2 GRIA3 GSTM5 H1-1 H1-5 H2AC16 H2AC4 H2AC8 H2BC14 H2BC9 H3C1 H3C10 H3C11 H3C12 H3C2 H3C7 H3C8 H4C13 HELLS HOXD10 HSD17B14 IFI6 IL13RA2 IL20RB IL7 ITGA2 ITGB8 KIF15 LAMA2 LPXN LRRC15 MBOAT1 MCM4 MCM5 MFAP4 MME MMP1 MMP3 MOXD1 MXRA5 MYO1D NEIL3 NRN1 NTNG1 ORC6 PAMR1 PBX1 PDGFD PEG10 PHLDA1 PLK4 PLXNC1 PODXL POLE2 PRDM1 PRDM8 PRIM1 PRKG1 PTGFR PTGS1 RAD51 RAD51AP1 RFC3 RGCC SEMA3A SEMA3D SFRP2 SGCG SHOX2 SKA1 SLC35F2 SLC4A11 SLC7A8 SLCO2A1 SLIT2 SPC25 SRPX ST6GALNAC5 STAMBPL1 STMN2 SYT14 TBX3 TBX5 TDO2 TFAP2C TGFBR3 THBS4 THRB TICRR TMEFF1 TRNP1 TYMS VAT1L WDHD1 WDR76 WEE1 XRCC2 ZIC1 ZNF385D ZNF521 ZNF536

Column: pone.0053771.s014.xls-S2-B-Unnamed_1
Genes (146): ACAN ACTG2 AFAP1 ALDH1B1 ALDH4A1 ALPL AMOTL2 ANKRD1 ARSJ ATF7IP2 BAIAP2L1 BAMBI BEX1 BMP1 BST1 C5orf46 CATSPERT CD200 CD4 CHRDL1 CHSY3 CMKLR2 CNN1 COL4A1 COL4A2 CPA4 CRISPLD1 CRYAB CXCL16 DAPK1 DIXDC1 DLX5 DYSF EBF3 ECM2 EDIL3 ENC1 ENDOD1 ENTPD1 ERRFI1 EYA2 FBLIM1 FBXL2 FGFR2 FLG FLNB FMO3 FSTL3 FUCA1 FZD3 GALNT1 GPR21 GPRC5A HAS1 HBEGF HOXC10 HSD17B6 IGFBP2 IL26 ITGA5 ITGA7 ITGB3 ITIH5 JAG1 KCNH1 KCNMA1 KCNMB1 KCTD16 KCTD20 KLHL13 KRT34 KRT7 LGALS3BP LGALSL LIMCH1 LMCD1 LMOD1 LRRFIP1 LXN MCAM ME1 MEST MGAM MYOCD NCKAP5 NEDD9 NEXN NME5 NOTCH2 NPR3 NRXN3 NTN4 P3H2 PAPSS1 PCDHB4 PDE5A PDLIM5 PHLDB2 PLA2G5 PLAAT3 PLOD2 PRSS23 PRUNE2 PTPN3 RAPH1 RASGRP1 RASSF3 RDH5 RGS4 RHOB RNF217 SFRP4 SGMS2 SIPA1L1 SIX2 SLC16A4 SLC22A3 SLC25A4 SLC2A1 SLC46A3 SMOC1 SNX25 SORBS2 SORT1 SPECC1 SRGN ST6GAL1 STAT4 STK38L SYNM SYNPO2 TES TGFB2 TGFBR1 TINAGL1 TM4SF1 TM4SF20 TMTC1 TNS1 TP53I11 TPD52L1 TSPAN18 UNC5C VAMP8 VCAM1 VSIR
